Paper: PMC7465657
Gene lists read by software from the paper's tables and supplementary files (Rummagene). Names were converted to human gene symbols, whatever the organism studied; row order is not kept.

Column: cells-09-01800.nxml--Protein
Caption: transcripts at each age (E11, E13, E17, and PN1) were examined. Table 1 and **Table 2**  List of the top 10 genes coding for intracellular Ca2+ transport systemsE17TMEM109TMCO6TMEM165SEC61BPANX1LETM1LRRC8BTMBIM3TMBIM5SEC61A1SEC61A2TMBIM6TRPML1SERCA2
Genes (14): ATP2A2 GHITM GRINA LETM1 LRRC8B MCOLN1 PANX1 SEC61A1 SEC61A2 SEC61B TMBIM6 TMCO6 TMEM109 TMEM165
